Paper: PMC13785054
Source: Rummagene, which extracts columns of genes from supplementary tables. Genes are given as human symbols even where the study used another organism, and not in the table's order.

Column: 42255_2026_1651_MOESM3_ESM.xlsx-Supplementary_Table_7-gene_symbol
Genes (128): AGR2, AKR1C1, AKR1C3, AKT3, ANG, ANK2, AP5M1, APOH, ARPC1A, ARRB1, ASNS, ASPH, ATF3, ATF4, ATF6, ATP9B, BCAT1, CBS, CBX1, CCL2, CCN3, CDK19, CDS1, CEACAM6, CEBPB, CEBPG, CREB3L2, CTH, CXCL8, DCP2, DDC, DDHD2, DDIT3, DDIT4, DENND5B, DICER1, DIS3, DOCK11, DSG2, EPS15, ETNK1, EXOSC1, EXOSC2, EXOSC3, EXOSC4, EXOSC5, EXOSC6, EXOSC7, EXOSC8, EXOSC9, FAM3C, FGF21, FRK, FZD6, G3BP1, GALNT4, GNPTAB, GPX2, GPX8, HERPUD1, HSPA1A, HSPA1B, IFT25, IGFBP1, INSL4, KCNS3, KHSRP, KIAA0232, KLF4, KPNA1, LEPR, LIN7A, LIPA, LMNB1, NAB1, NCKAP1, NEBL, NECTIN2, NEURL1B, NFYA, NFYB, NFYC, OPN3, OSTM1, PACSIN2, PARN, PCK2, PER2, PEX19, PGM2L1, PHGDH, POF1B, PPP1R15A, PRKAA1, PRR15, PSAT1, RAP1GAP, RETREG1, RHOBTB1, RPS6KA3, S100P, SEC24D, SFXN1, SGK3, SGMS2, SKP2, SLC1A4, SLC35B4, SLC3A2, SLC67A1, SLC7A5, SOAT1, SOD2, SORL1, ST8SIA4, STC2, SUCLG2, TAF13, TMTC2, TOMM20, TRAK1, TRIB3, TRIM37, TRIP12, VEPH1, VPS36, WWC3, XBP1
